Paper: PMC6015462
Gene lists read by software from the paper's tables and supplementary files (Rummagene). Names were converted to human gene symbols, whatever the organism studied; row order is not kept.

Column: 13195_2018_394_MOESM3_ESM.xlsx-MRA_full_table-Master_Regulators_Analysis_Results; 13195_2018_394_MOESM3_ESM.xlsx-MR_GO_molecular_function-Gene_Ontology_Molecular_Function_for_Each_MR_Candidate
Caption: Microarray gene expression from AD case-control studies available in GEO (GSE5281, GSE29**3**)  Table S2. Master regulators analysis results. (XLSX 23 kb)
Genes (34): CSRNP2, HMG20A, DEAF1, TSC22D1, ZNF287, ATF2, HSF2, KAT7, MEF2A, FOXC2, CNOT7, HIVEP2, ZNF483, TAF7, ZBTB18, MTA3, TRIM28, SUPT4H1, PHTF1, TAF6, PA2G4, STAT1, TP63, PRKN, SLC30A9, YEATS4, RREB1, ZNF461, KDM1A, AEBP1, ZNF215, HNRNPAB, NFE2L1, YY1

Column: 13195_2018_394_MOESM2_ESM.xlsx-A_-_Netwok_Full_HIP_nodeInfo-Table_S1A_Hippocampus_Transcription_Factors-Centered_Network_Nodes_Information
Caption: HIP-TN was computed from a normal brain gene expression dataset (GSE6086**2**)  Table S1. Hippocampus transcription factor-centered network nodes and edges information. (XLSX 40 kb)
Genes (132): ZNF461, BCL3, PHTF1, ZNF207, MSRB2, KLF3, MGA, ZNF831, MLLT10, DEAF1, BTBD8, TSC22D1, ZRANB2, HNRNPAB, NFE2L1, ZNF483, ST18, FOXP2, GATA4, TBX6, HMG20A, CITED2, ZNF780B, TFEC, TAF1B, KDM5A, MYRF, ZNF3, NR3C2, CAPN15, CSRNP2, TAF13, TCF4, FOXN2, FOXJ1, FUBP1, HIRA, MEF2A, ARID4A, ATF6, TAF7, NEUROD1, REL, TBR1, SUPT6H, ATF2, HINFP, AFF4, ZBTB18, HSF2, NOTCH1, STAT1, KAT7, FOXA2, NEUROD2, LHX6, FOXC2, BTAF1, TADA2A, MTA3, AEBP1, RUNX3, ZNF585A, BLZF1, TCF15, TULP4, GPBP1L1, HCFC1, ELF3, KDM1A, MYNN, SPI1, ZNF287, ZFP28, ZNF215, E2F2, DRAP1, HIVEP2, MYBL2, SUPT4H1, REST, RB1, MEF2C, LMO4, SMAD2, SOX9, TRPS1, YEATS4, TP63, NFKB1, STAT4, CBFA2T2, STAT2, SIM1, ZNF260, TAF6, TRIM28, GOLGB1, GTF2H3, SLC30A9, PPARD, LZTS1, RFX3, HIC1, NFX1, HNF1A, KLF12, ELF1, GATAD2A, PA2G4, NR3C1, CBFB, YY1, PRKN, RREB1, RCOR3, POU6F2, ZNF281, CNOT7, PAX7, DLX4, THRB, KMT2B, CBL, ZNF621, SMAD5, PPARA, TAF4B, GPBP1, NKX6-2, BRD8, LZTR1

Column: 13195_2018_394_MOESM2_ESM.xlsx-B_-_Network_Full_HIP_edgeInfo-Table_S1B_Hippocampus_Transcription_Factors-Centered_Network_Edges_Information
Caption: HIP-TN was computed from a normal brain gene expression dataset (GSE6086**2**)  Table S1. Hippocampus transcription factor-centered network nodes and edges information. (XLSX 40 kb)
Genes (125): ST18, HCFC1, HINFP, ZNF461, ZNF287, PPARD, NEUROD2, HMG20A, AEBP1, NR3C2, TSC22D1, ATF2, TBR1, LZTS1, GPBP1L1, E2F2, STAT2, ZNF3, LHX6, TAF1B, PPARA, FOXA2, ZNF621, ZNF215, FOXJ1, ZNF281, HIVEP2, ZFP28, TAF7, NFE2L1, HIC1, NFX1, BTBD8, ZNF207, LMO4, RFX3, RCOR3, PRKN, SPI1, KAT7, DEAF1, HNF1A, ZNF260, MGA, SMAD2, PAX7, SIM1, AFF4, ELF3, NKX6-2, NOTCH1, TAF13, CAPN15, MEF2C, TRPS1, YY1, GOLGB1, KDM5A, TCF4, SLC30A9, ATF6, FOXC2, CBFA2T2, TAF4B, GTF2H3, KDM1A, PHTF1, HNRNPAB, MYRF, NFKB1, FOXP2, TAF6, ARID4A, NR3C1, TADA2A, KMT2B, RB1, RREB1, BCL3, GATA4, FUBP1, ZNF585A, TP63, ELF1, MSRB2, STAT1, REL, CNOT7, STAT4, MYNN, MYBL2, MTA3, SUPT4H1, HIRA, BRD8, POU6F2, CSRNP2, TBX6, BTAF1, SOX9, PA2G4, SMAD5, DLX4, BLZF1, KLF12, RUNX3, NEUROD1, CBL, MLLT10, THRB, CITED2, SUPT6H, CBFB, GATAD2A, TULP4, DRAP1, KLF3, FOXN2, REST, LZTR1, MEF2A, GPBP1, YEATS4, HSF2, TRIM28

Column: 13195_2018_394_MOESM2_ESM.xlsx-B_-_Network_Full_HIP_edgeInfo-Unnamed_1
Caption: HIP-TN was computed from a normal brain gene expression dataset (GSE6086**2**)  Table S1. Hippocampus transcription factor-centered network nodes and edges information. (XLSX 40 kb)
Genes (118): MYBL2, SMAD5, TBX6, NEUROD2, TRPS1, CITED2, HINFP, GATAD2A, SIM1, NFX1, NOTCH1, TSC22D1, LZTS1, HSF2, TCF4, ZNF461, NFKB1, RREB1, TULP4, GTF2H3, NEUROD1, PHTF1, HIVEP2, MSRB2, TRIM28, HIC1, KAT7, ZNF621, ZNF215, GOLGB1, NFE2L1, ZNF287, TAF1B, CSRNP2, GATA4, YY1, LMO4, SPI1, PPARD, SLC30A9, RCOR3, GPBP1L1, SUPT4H1, CBL, MGA, KDM5A, BTBD8, GPBP1, TADA2A, ZNF780B, HCFC1, MEF2A, LHX6, POU6F2, ZFP28, MYNN, TAF13, ZBTB18, REL, MLLT10, STAT1, TCF15, FOXA2, HNF1A, THRB, HNRNPAB, KMT2B, ZNF831, HIRA, PPARA, BTAF1, STAT4, FOXP2, PA2G4, DEAF1, HMG20A, ELF1, ZNF585A, ST18, ZNF260, BLZF1, FOXN2, TAF7, ZRANB2, REST, SOX9, SMAD2, MTA3, ZNF281, FOXC2, NR3C2, LZTR1, ZNF483, RB1, DRAP1, ZNF207, YEATS4, TAF6, PAX7, ZNF3, NKX6-2, TBR1, RFX3, MEF2C, STAT2, TFEC, FUBP1, KLF3, BRD8, FOXJ1, NR3C1, TP63, PRKN, SUPT6H, ELF3, RUNX3, TAF4B, KDM1A

Column: 13195_2018_394_MOESM4_ESM.xlsx-A_-_Network_iRegs_nodeInfo-Master_Regulators_Candidates_Sub-Network_Nodes_Information
Caption: The AD subregulatory network graph in Fig. 2b and Additional file **4**  Table S3. Master regulator candidates subnetwork nodes and edges information. (XLSX 12 kb)
Genes (16): RREB1, ZNF483, MTA3, CNOT7, SLC30A9, CSRNP2, TSC22D1, FOXC2, PRKN, ATF2, ZBTB18, PHTF1, HSF2, NFE2L1, SUPT4H1, TRIM28

Column: 13195_2018_394_MOESM4_ESM.xlsx-B_-_Network_iRegs_edgeInfo-Master_Regulators_Candidates_Sub-Network_Edges_Information
Caption: The AD subregulatory network graph in Fig. 2b and Additional file **4**  Table S3. Master regulator candidates subnetwork nodes and edges information. (XLSX 12 kb)
Genes (12): TSC22D1, PHTF1, CSRNP2, PRKN, HSF2, ATF2, MTA3, SLC30A9, NFE2L1, CNOT7, RREB1, FOXC2

Column: 13195_2018_394_MOESM4_ESM.xlsx-B_-_Network_iRegs_edgeInfo-Unnamed_1
Caption: The AD subregulatory network graph in Fig. 2b and Additional file **4**  Table S3. Master regulator candidates subnetwork nodes and edges information. (XLSX 12 kb)
Genes (14): MTA3, RREB1, PHTF1, NFE2L1, CSRNP2, HSF2, ZBTB18, PRKN, SLC30A9, ZNF483, TRIM28, TSC22D1, SUPT4H1, FOXC2
